Gene lists read by software from the paper's tables and supplementary files (Rummagene). Names were converted to human gene symbols, whatever the organism studied; row order is not kept.

Genes (5): HTR1B, MAOA, NR3C1, OXTR, SLC6A4
Column: fpsyt-09-00579.nxml--Gene
Caption: Studies on personality traits are summarized in Table **2**  Studies on epigenetics in personality traitsSLC6A4HTR1BOXTRMAOANR3C1IL1A, IL4, IL6, IL8, IL10, NFkB1, NFAT5, STAT6genome-widegenome-wide, PPM1G

Paper: PMC6252387
